Source: Rummagene, which extracts columns of genes from supplementary tables. Genes are given as human symbols even where the study used another organism, and not in the table's order.

Genes (15): CDA TBC1D2 DLST LAMC2 S100A4 FHL1 ZFYVE1 UPP1 ERG28 ARHGAP29 CSTB S100A2 PLIN4 HSPA2 ZNF185
Column: noad115.nxml--Gene_name
Caption: up-regulated DEPs in different treatment groups. The top 20 up-regulated proteins were summarized in **Table 1**  Top 20 upregulated candidate DEPs in BM2 and BM4 cellsS100A4NPC2ALDH6A1CSTBTACSTD2ERG28DLSTHSPA2S100A2CDANUMBTBC1D2ZNF185ZFYVE1LAMC2FHL1UPP1ARHGAP29NESPLIN4

Paper: PMC10708939
